Paper: PMC13751311
Source: Rummagene, which extracts columns of genes from supplementary tables. Genes are given as human symbols even where the study used another organism, and not in the table's order.

Column: 41556_2026_2085_MOESM2_ESM.xlsx-Supplementary_Table_2B-Unnamed_1
Genes (2303): AAAS, AAMP, AAR2, AASDHPPT, AATF, ABCE1, ABCF1, ABCF2, ABHD10, ABHD12, ABI1, ABLIM1, ACAA1, ACACA, ACAD9, ACADVL, ACAT1, ACAT2, ACIN1, ACLY, ACO1, ACO2, ACOT13, ACOT7, ACOX1, ACP1, ACSL1, ACSL3, ACSL4, ACSS2, ACTA1, ACTB, ACTG1, ACTL6A, ACTN1, ACTN4, ACTR1A, ACTR2, ACTR3, ADAM10, ADAR, ADD1, ADGRG1, ADH5, ADI1, ADNP, ADRM1, AFG3L2, AGFG1, AGPS, AGRN, AHCTF1, AHCY, AHCYL1, AHNAK, AHNAK2, AHR, AHSA1, AIF1L, AIFM1, AIMP1, AIMP2, AIP, AJUBA, AK1, AK2, AK3, AKAP12, AKAP8, AKAP8L, AKAP9, AKR1B1, AKR1C2, ALCAM, ALDH16A1, ALDH18A1, ALDH1A3, ALDH1B1, ALDH3A2, ALDH9A1, ALDOA, ALDOC, AMOTL1, AMOTL2, ANAPC7, ANKHD1, ANKRD17, ANLN, ANP32A, ANP32B, ANP32E, ANXA1, ANXA11, ANXA2, ANXA3, ANXA4, ANXA5, ANXA7, ANXA8L1, AP1B1, AP1G1, AP2A1, AP2B1, AP3S1, APEH, APEX1, API5, APLP2, APMAP, APOBEC3C, APOL2, APP, APRT, ARCN1, AREG, ARF1, ARF4, ARF5, ARFGAP1, ARFGAP2, ARFIP2, ARG2, ARHGAP1, ARHGDIA, ARID1A, ARL6IP1, ARL8B, ARMCX3, ARPC1B, ARPC2, ARPC3, ARPC4, ARPC5, ARPC5L, ASF1B, ASNS, ASPH, ASS1, ATAD1, ATAD2, ATAD3A, ATF1, ATF3, ATF7, ATIC, ATL3, ATP1A1, ATP1B3, ATP2A2, ATP5F1A, ATP5F1B, ATP5F1C, ATP5F1D, ATP5ME, ATP5PD, ATP5PF, ATP5PO, ATP6V0A1, ATP6V1A, ATP6V1B2, ATP6V1C1, ATP6V1D, ATP6V1E1, ATP6V1G1, ATP6V1H, ATRX, ATXN10, ATXN2, ATXN2L, AURKA, AURKB, B2M, B4GALT1, B4GALT5, BAG1, BAG2, BAG3, BAG6, BAIAP2, BAIAP2L1, BANF1, BASP1, BAZ1B, BAZ2A, BCAM, BCAP31, BCAS2, BCCIP, BCL9L, BCLAF1, BHLHE40, BICD2, BID, BLVRB, BNIP3L, BOLA2B, BOP1, BPNT1, BPNT2, BRAT1, BRD2, BRIX1, BSG, BST2, BTF3, BUB3, BUD23, BUD31, BYSL, BZW1, BZW2, C11orf58, C12orf57, C1QBP, C1orf116, C3, C9orf40, C9orf78, CAB39, CACYBP, CAD, CALB1, CALCOCO1, CALCOCO2, CALD1, CALR, CALU, CAND1, CANX, CAP1, CAPG, CAPN1, CAPNS1, CAPRIN1, CAPZA1, CAPZB, CASP1, CASP4, CAST, CAT, CAV1, CAVIN1, CAVIN3, CBFB, CBR1, CBX3, CBX4, CBX5, CBX8, CC2D1A, CCAR1, CCAR2, CCDC124, CCDC47, CCDC85B, CCDC86, CCNB1, CCND1, CCS, CCT2, CCT3, CCT4, CCT5, CCT6A, CCT7, CCT8, CD109, CD151, CD2BP2, CD320, CD44, CD63, CD81, CD9, CDC37, CDC42, CDC42EP2, CDC42EP4, CDC50A, CDC5L, CDC73, CDCA2, CDCA5, CDCA7L, CDCA8, CDCP1, CDH1, CDH3, CDK1, CDK11A, CDK2AP1, CDK4, CDK5RAP3, CDK6, CDK9, CDKN1A, CDKN2B, CDV3, CEBPB, CEBPD, CELF1, CEMIP, CEMIP2, CENPF, CENPH, CENPQ, CETN2, CFH, CFL1, CHCHD2, CHCHD3, CHD4, CHERP, CHID1, CHLSN, CHMP1A, CHMP1B, CHMP2A, CHMP3, CHMP4A, CHMP4B, CHMP5, CHORDC1, CHP1, CHTOP, CIAO2B, CIB1, CIP2A, CIRBP, CIT, CIZ1, CKAP2, CKAP4, CKAP5, CKB, CKMT1A, CKS2, CLDN1, CLIC1, CLIC4, CLINT1, CLIP1, CLNS1A, CLPB, CLPTM1, CLPTM1L, CLTA, CLTB, CLTC, CLU, CLUH, CMIP, CMPK1, CNBP, CNN2, CNOT1, CNOT12, CNP, CNPY2, CNTN1, COA4, COA6, COA7, COASY, COL17A1, COL6A1, COL7A1, COLGALT1, COMMD2, COMMD4, COMMD9, COMT, COPA, COPB1, COPB2, COPE, COPG1, COPS4, COPS5, COPS6, COPS8, COPZ1, COQ8A, CORO1B, CORO1C, COTL1, COX17, COX19, COX4I1, COX5A, COX5B, COX6B1, COX6C, COXFA4, CPD, CPNE1, CPNE3, CPOX, CPSF2, CPSF3, CPSF4, CPSF6, CPSF7, CREBBP, CREG1, CRKL, CRYBG1, CS, CSDE1, CSE1L, CSNK1A1, CSNK1E, CSNK2A1, CSNK2B, CSRP2, CST3, CSTF1, CSTF2, CSTF3, CT83, CTBP1, CTNNA1, CTNNAL1, CTNNB1, CTNNBL1, CTNND1, CTPS1, CTSA, CTSB, CTSC, CTSD, CTSL, CTSV, CTTN, CUL4B, CUTA, CUX1, CYB5B, CYB5R3, CYC1, CYCS, CYFIP1, CYP1A1, CYP51A1, CYRIB, DAG1, DAP3, DAZAP1, DBI, DBN1, DBNL, DCAF13, DCAF7, DCAF8, DCTD, DCTN1, DCTN2, DCTN4, DDB1, DDOST, DDR1, DDRGK1, DDT, DDX1, DDX17, DDX18, DDX19A, DDX21, DDX23, DDX24, DDX27, DDX39A, DDX39B, DDX3X, DDX41, DDX42, DDX46, DDX47, DDX5, DDX54, DDX55, DDX56, DDX6, DDX60, DECR1, DEK, DFFA, DHCR24, DHCR7, DHFR, DHRS7, DHX15, DHX30, DHX36, DHX38, DHX9, DIABLO, DIAPH1, DIAPH3, DIDO1, DIS3, DKC1, DLAT, DLD, DLG1, DLGAP5, DLST, DNAJA1, DNAJA2, DNAJA3, DNAJB1, DNAJB11, DNAJB4, DNAJB6, DNAJC10, DNAJC19, DNAJC2, DNAJC21, DNAJC7, DNAJC8, DNAJC9, DNASE2, DNM1L, DNM2, DNMT1, DNTTIP2, DPF2, DPM1, DPP7, DPYSL2, DPYSL3, DRAP1, DRG1, DROSHA, DSC3, DSG2, DSG3, DSP, DSTN, DTX3L, DUSP1, DUSP4, DUSP5, DUT, DVL2, DYNC1H1, DYNC1I2, DYNC1LI2, DYNLL2, DYNLRB1, EBNA1BP2, ECH1, ECHS1, ECI1, ECI2, ECPAS, ECT2, EEF1A1, EEF1B2, EEF1D, EEF1G, EEF2, EFEMP1, EFHD2, EFNB1, EFTUD2, EGFR, EGR1, EHBP1L1, EHD1, EHD2, EHD4, EIF1AX, EIF2A, EIF2AK2, EIF2S1, EIF2S2, EIF2S3, EIF3A, EIF3B, EIF3C, EIF3D, EIF3E, EIF3F, EIF3G, EIF3H, EIF3I, EIF3J, EIF3K, EIF3L, EIF3M, EIF4A1, EIF4A2, EIF4A3, EIF4B, EIF4E, EIF4G1, EIF4G2, EIF4H, EIF5, EIF5A, EIF5B, EIF6, ELAC2, ELAVL1, ELF3, ELOB, ELOC, ELOVL1, EMC1, EMC10, EMC2, EMC7, EMD, ENO1, ENSA, EPB41L2, EPCAM, EPDR1, EPHA2, EPN1, EPPK1, EPS15L1, EPS8L2, ERAL1, ERAP2, ERC1, EREG, ERGIC1, ERGIC3, ERH, ERO1A, ERP29, ERP44, ESD, ESF1, ESRP1, ESRRA, ESYT1, ETF1, ETFA, ETFB, ETHE1, ETV6, EVPL, EWSR1, EXOC1, EXOC6B, EXOSC10, EXOSC2, EZR, F11R, FABP5, FAF2, FAM120A, FAM162A, FAM177A1, FAM3C, FAM50A, FANCI, FARSA, FARSB, FASN, FASTKD4, FAT1, FAT2, FBL, FDFT1, FDPS, FDX1, FDXR, FEN1, FERMT3, FGFBP1, FH, FHL2, FIS1, FKBP15, FKBP1A, FKBP2, FKBP4, FKBP8, FKBP9, FLII, FLNA, FLNB, FLOT1, FLOT2, FNDC3B, FOS, FOSB, FOSL1, FOSL2, FPGS, FSCN1, FST, FSTL3, FTH1, FTL, FUBP1, FUBP3, FUS, FXR1, FZD6, G3BP1, G3BP2, G6PD, GAA, GABARAPL2, GABPA, GADD45GIP1, GAL, GALNT2, GANAB, GAPDH, GAPVD1, GAR1, GART, GATA6, GATAD2A, GATAD2B, GBA1, GBF1, GBP1, GCN1, GDI2, GFM1, GGA2, GGH, GID8, GIGYF2, GIPC1, GLA, GLB1, GLG1, GLMN, GLO1, GLOD4, GLRX3, GLS, GLUD1, GLUL, GLYR1, GM2A, GMPPA, GMPS, GNAI2, GNAI3, GNAS, GNB1, GNB2, GNG10, GNL2, GNL3, GNL3L, GNS, GOLGA1, GOLGA2, GOLGA3, GOLGB1, GOLIM4, GOLPH3, GORASP2, GOT2, GPANK1, GPC1, GPD2, GPI, GPKOW, GPS1, GRB2, GRHL2, GRHPR, GRN, GRPEL1, GRSF1, GRWD1, GSDMD, GSPT1, GSS, GSTK1, GSTO1, GSTP1, GTF2B, GTF2F1, GTF2I, GTF3C3, GTPBP4, GTSF1, GYG1, HACD3, HADH, HADHA, HADHB, HAT1, HAX1, HCCS, HCFC1, HDAC1, HDGF, HDHD5, HDLBP, HEATR1, HEBP1, HELLS, HELZ2, HERC6, HES1, HEXB, HEXIM1, HGS, HIBADH, HIBCH, HINT1, HK1, HK2, HM13, HMG20B, HMGA1, HMGB1, HMGB2, HMGB3, HMGCL, HMGCR, HMGCS1, HMMR, HMOX2, HNRNPA0, HNRNPA1, HNRNPA2B1, HNRNPA3, HNRNPAB, HNRNPC, HNRNPD, HNRNPDL, HNRNPF, HNRNPH1, HNRNPH2, HNRNPH3, HNRNPK, HNRNPL, HNRNPM, HNRNPR, HNRNPU, HNRNPUL1, HNRNPUL2, HOOK3, HP1BP3, HPRT1, HSBP1, HSD17B10, HSD17B12, HSD17B4, HSDL2, HSF1, HSP90AA1, HSP90AB1, HSP90B1, HSPA1B, HSPA4, HSPA4L, HSPA5, HSPA6, HSPA8, HSPA9, HSPB1, HSPBP1, HSPD1, HSPE1, HSPH1, HTATIP2, HUWE1, HYOU1, HYPK, IARS2, ID1, IDH1, IDH2, IDH3A, IDI1, IFFO2, IFI16, IFI27, IFI35, IFIH1, IFIT1, IFIT2, IFIT3, IFT74, IGBP1, IGF2BP1, IGF2BP2, IGF2BP3, IGF2R, IGFBP6, IGFBP7, IGFL1, IK, IL18, IL1A, IL1B, ILF2, ILF3, IMMT, IMPA1, IMPDH2, INCENP, INF2, INTS11, INTS3, IPO4, IPO5, IPO7, IPO8, IPO9, IQCJ-SCHIP1, IQGAP1, IRF2BP2, IRF2BPL, IRF3, IRF6, ISCU, ISG15, ISG20, ISOC1, ISOC2, IST1, ISY1, ITGA2, ITGA3, ITGA6, ITGAV, ITGB1, ITGB4, ITM2B, ITM2C, ITPRID2, JADE2, JADE3, JAG1, JPT1, JPT2, JUN, JUNB, JUP, KCTD10, KCTD5, KDM1A, KDM2A, KDM5B, KGD4, KHDRBS1, KHSRP, KIAA1671, KIF11, KIF18A, KIF20A, KIF22, KIF23, KIF2C, KIF4A, KIF5B, KIFC1, KLC1, KLC2, KLF10, KLF3, KLF5, KLHL21, KNOP1, KPNA2, KPNA4, KPNA6, KPNB1, KRAS, KRI1, KRT18, KTN1, KYNU, L1CAM, LACTB2, LAD1, LAMA3, LAMA5, LAMB1, LAMB3, LAMC1, LAMC2, LAMP1, LAMP2, LAMTOR1, LAMTOR5, LAP3, LARP1, LARP4, LASP1, LCP1, LDHA, LDHB, LDLR, LEMD3, LENG8, LETM1, LGALS1, LGALS3, LGALS3BP, LGMN, LIMA1, LIN7C, LLPH, LMAN2, LMNA, LMNB1, LMNB2, LMO7, LOC102724594, LONP1, LPCAT1, LPP, LRIF1, LRPPRC, LRRC59, LRRC8A, LRRFIP1, LRSAM1, LSG1, LSM3, LSM8, LSR, LSS, LTA4H, LTBR, LUC7L, LUC7L2, LUC7L3, LUZP1, LYAR, LYPLA1, LYPLAL1, LYRM7, M6PR, MACF1, MAD1L1, MAFF, MAFG, MAGEA1, MAGEA4, MAGEB2, MAGED2, MAGOHB, MAP1LC3B2, MAP2K2, MAP4, MAPK1, MAPRE1, MARK2, MASTL, MAT2A, MATR3, MBD3, MBNL1, MBOAT7, MCC, MCCC2, MCL1, MCM2, MCM3, MCM4, MCM5, MCM6, MCM7, MCTS1, MDC1, MDH1, MDH2, ME1, MED15, MESD, MET, METAP1, METAP2, MFAP1, MFF, MGMT, MGST1, MIA3, MICU1, MIDN, MIF, MINPP1, MISP, MIX23, MKI67, MLF1, MLF2, MMAB, MMADHC, MMP14, MMS19, MNAT1, MOB1A, MOGS, MORF4L1, MORF4L2, MPRIP, MRE11, MRFAP1, MRPL10, MRPL11, MRPL12, MRPL13, MRPL14, MRPL17, MRPL19, MRPL23, MRPL24, MRPL28, MRPL40, MRPL41, MRPL45, MRPL46, MRPL49, MRPS14, MRPS18B, MRPS2, MRPS27, MRPS31, MRPS33, MRPS34, MRPS35, MRPS7, MRPS9, MRRF, MRTO4, MSH2, MSI2, MSMO1, MSN, MTA2, MTAP, MTCH2, MTFR1, MTHFD1, MTHFD1L, MTHFD2, MTREX, MTX2, MVD, MVP, MX1, MYBBP1A, MYCBP, MYG1, MYH9, MYL12A, MYL6, MYO1B, MYO1C, MYOF, MZT2B, NAA15, NAA50, NAB1, NACA, NACC1, NAMPT, NANS, NAP1L1, NAP1L4, NAPA, NAPG, NAPRT, NASP, NAT10, NAXE, NBR1, NCAPD2, NCAPG, NCAPH, NCBP1, NCBP2, NCLN, NCOA3, NCOA4, NCOA5, NCOR2, NCSTN, NDC80, NDRG1, NDRG3, NDUFA10, NDUFA12, NDUFA13, NDUFA5, NDUFA6, NDUFA7, NDUFA8, NDUFA9, NDUFAB1, NDUFAF2, NDUFB1, NDUFB10, NDUFB6, NDUFB7, NDUFB9, NDUFS1, NDUFS2, NDUFS4, NDUFS5, NDUFS7, NDUFS8, NDUFV1, NDUFV2, NECTIN1, NECTIN2, NEDD8, NELFA, NELFB, NELFE, NEU1, NFIL3, NFKB1, NFKB2, NFS1, NFU1, NGDN, NGRN, NHERF1, NHP2, NIN, NIP7, NIPBL, NIPSNAP1, NIT1, NIT2, NKRF, NLRP2, NME1, NME2, NOC2L, NOC4L, NOL11, NOL6, NOL7, NOL8, NOLC1, NOMO3, NONO, NOP14, NOP16, NOP2, NOP56, NOP58, NOSIP, NOTCH1, NPC2, NPEPPS, NPLOC4, NPM1, NR3C1, NR4A1, NR4A2, NRBP1, NRDC, NRG1, NSA2, NSDHL, NSF, NSFL1C, NSMCE2, NSUN2, NT5E, NTMT1, NUCB1, NUCB2, NUCKS1, NUCLEOLIN, NUDC, NUDCD2, NUDT1, NUDT21, NUDT5, NUDT9, NUFIP2, NUMA1, NUP107, NUP133, NUP155, NUP160, NUP188, NUP205, NUP35, NUP37, NUP50, NUP58, NUP62, NUP88, NUP93, NUP98, NUSAP1, NUTF2, NXF1, NXN, OAS1, OAS3, OASL, OAT, OCIAD1, OCIAD2, OGA, OGDH, OGT, OLA1, OPA1, ORC3, OS9, OSBPL8, OSER1, OSMR, OSTF1, OTUB1, OVOL1, OXSR1, P3H1, P4HA1, P4HA2, P4HB, PA2G4, PABPC1, PABPC4, PABPN1, PACSIN2, PACSIN3, PAF1, PAFAH1B1, PAFAH1B2, PAFAH1B3, PAICS, PAIP1, PAIP2, PAK2, PALLD, PARK7, PARP1, PARP14, PARP9, PARVA, PBRM1, PC, PCBP1, PCBP2, PCMT1, PCNA, PCNP, PCSK9, PDAP1, PDCD10, PDCD4, PDCD5, PDCD6, PDCD6IP, PDCL3, PDHA1, PDHB, PDIA3, PDIA4, PDIA6, PDLIM1, PDLIM5, PDLIM7, PDP1, PDS5A, PDXK, PDZD11, PEBP1, PEDS1-UBE2V1, PEG10, PELP1, PEPD, PES1, PEX19, PFDN1, PFDN2, PFDN4, PFDN5, PFKFB2, PFKM, PFKP, PFN1, PGAM1, PGAM5, PGD, PGK1, PGLS, PGM1, PGRMC1, PGRMC2, PHAX, PHB1, PHB2, PHF14, PHF6, PHGDH, PHLDA1, PHLDB2, PHPT1, PICALM, PIGS, PIR, PITPNB, PKM, PKN2, PKP2, PKP3, PLAA, PLAU, PLAUR, PLBD2, PLCB3, PLD3, PLEC, PLIN3, PLOD1, PLOD2, PLOD3, PLRG1, PLS1, PLS3, PLSCR1, PLTP, PLXNA1, PLXNB2, PML, PMPCA, PMPCB, PNN, PNP, PNPO, PNPT1, PODXL, POLA1, POLD1, POLDIP3, POLE3, POLR1A, POLR1E, POLR1G, POLR2A, POLR2B, POLR2E, POLR2H, POMP, PON2, POP1, POR, PPA1, PPA2, PPFIA1, PPFIBP1, PPHLN1, PPIA, PPIB, PPIC, PPID, PPIF, PPIH, PPL, PPM1G, PPME1, PPP1CA, PPP1CB, PPP1CC, PPP1R10, PPP1R12A, PPP1R13L, PPP1R14B, PPP1R7, PPP2CA, PPP2R1A, PPP2R5C, PPP3CA, PPP4R2, PPP5C, PPP6R3, PPRC1, PPT1, PRC1, PRDX1, PRDX2, PRDX3, PRDX5, PRDX6, PRKAA1, PRKAR1A, PRKAR1B, PRKAR2A, PRKCSH, PRKDC, PRMT1, PRMT5, PRNP, PRPF18, PRPF19, PRPF3, PRPF31, PRPF4, PRPF6, PRPF8, PRPS1, PRPSAP2, PRR11, PRRC2A, PRRC2B, PRRC2C, PSAP, PSAT1, PSIP1, PSMA1, PSMA2, PSMA3, PSMA4, PSMA5, PSMA6, PSMA7, PSMB1, PSMB2, PSMB3, PSMB5, PSMB6, PSMB7, PSMC1, PSMC2, PSMC3, PSMC4, PSMC5, PSMC6, PSMD1, PSMD10, PSMD11, PSMD12, PSMD13, PSMD14, PSMD2, PSMD3, PSMD4, PSMD5, PSMD6, PSMD7, PSMD8, PSMD9, PSME1, PSME2, PSME3, PSMG1, PSPC1, PSPH, PTBP1, PTBP3, PTGES2, PTGES3, PTGS2, PTMA, PTPN1, PTPN11, PTPRF, PTRH2, PUF60, PUM3, PUS1, PUS7, PVR, PWP1, PXN, PYCR1, PYCR2, PYGB, PYGL, QKI, RAB10, RAB11A, RAB11FIP1, RAB14, RAB18, RAB1B, RAB21, RAB25, RAB2A, RAB31, RAB3GAP2, RAB5B, RAB5C, RAB6A, RAB7A, RABGEF1, RAC1, RAC2, RACGAP1, RACK1, RAD21, RAD23B, RAD50, RAE1, RAI14, RALA, RALY, RAN, RANBP1, RANBP2, RANGAP1, RAP1B, RAP1GDS1, RAP2B, RAVER1, RBBP4, RBBP7, RBFOX2, RBM10, RBM12, RBM12B, RBM14, RBM15, RBM17, RBM19, RBM22, RBM23, RBM25, RBM27, RBM28, RBM3, RBM34, RBM39, RBM4, RBM42, RBM45, RBM4B, RBM5, RBM6, RBM7, RBM8A, RBMS2, RBMX, RBMXL1, RCC1, RCC2, RCN1, RCN2, RCOR1, RDH11, RDX, RECQL, REEP5, RELA, RETSAT, REXO4, RFC2, RFC3, RHOA, RHOB, RHOF, RHOG, RIC8A, RIF1, RIGI, RIMKLB, RMDN1, RNASEH2C, RND3, RNF114, RNF20, RNF40, RNH1, RNPEP, RNPS1, ROMO1, RPA1, RPA3, RPE, RPF2, RPL10, RPL10A, RPL11, RPL12, RPL13, RPL13A, RPL14, RPL15, RPL17, RPL18, RPL18A, RPL19, RPL21, RPL22, RPL23, RPL23A, RPL24, RPL26, RPL27, RPL27A, RPL28, RPL29, RPL3, RPL30, RPL31, RPL32, RPL34, RPL35, RPL35A, RPL36, RPL37A, RPL38, RPL4, RPL5, RPL6, RPL7, RPL7A, RPL8, RPL9, RPLP0, RPLP1, RPLP2, RPN1, RPN2, RPP25L, RPRD1B, RPS10, RPS11, RPS12, RPS13, RPS14, RPS15, RPS15A, RPS16, RPS17, RPS18, RPS19, RPS2, RPS20, RPS21, RPS23, RPS24, RPS25, RPS26, RPS27, RPS27A, RPS28, RPS3, RPS3A, RPS4X, RPS5, RPS6, RPS7, RPS8, RPS9, RPSA, RRBP1, RREB1, RRM1, RRM2, RRP12, RRP15, RRP1B, RRP36, RRP9, RRS1, RSF1, RSL1D1, RTCB, RTF2, RTN4, RTRAF, RUFY1, RUVBL1, RUVBL2, RXRA, S100A10, S100A11, S100A13, S100A14, S100A16, S100A2, S100A6, SACK1H, SAE1, SAFB, SAFB2, SAMD9, SAMHD1, SAP18, SARAF, SARNP, SART1, SART3, SCARB1, SCARB2, SCD, SCEL, SCFD1, SCP2, SCRIB, SCYL2, SDC4, SDCBP, SDF4, SDHA, SDHAF2, SDHB, SEC11A, SEC13, SEC16A, SEC24C, SEC31A, SEC61A1, SEC61B, SEC63, SECTM1, SELENOS, SEMA4B, SERBP1, SERF2, SERPINB1, SERPINB2, SERPINB5, SERPINB6, SERPINE1, SERPINE2, SERPINH1, SET, SF1, SF3A1, SF3A2, SF3A3, SF3B1, SF3B2, SF3B3, SF3B4, SF3B5, SF3B6, SFN, SFPQ, SFXN1, SGCE, SGTA, SH3BGRL3, SH3BP1, SH3GL1, SH3GLB2, SHC1, SHMT2, SIGMAR1, SINHCAF, SKIC8, SKP1, SLBP, SLC12A2, SLC16A1, SLC16A3, SLC1A5, SLC20A1, SLC25A1, SLC25A13, SLC25A22, SLC25A3, SLC25A5, SLC25A6, SLC2A1, SLC30A1, SLC38A1, SLC38A2, SLC39A14, SLC3A2, SLC44A1, SLC7A1, SLC7A5, SLFN5, SLK, SLU7, SLX9, SMARCA4, SMARCA5, SMARCB1, SMARCC1, SMARCC2, SMARCD2, SMARCE1, SMC1A, SMC2, SMC3, SMC4, SMCHD1, SMN1, SMNDC1, SMS, SMTN, SMU1, SNAP23, SNAP29, SND1, SNRNP200, SNRNP40, SNRNP70, SNRPA, SNRPA1, SNRPB, SNRPB2, SNRPC, SNRPD2, SNRPD3, SNRPF, SNRPG, SNU13, SNW1, SNX1, SNX2, SNX3, SNX5, SOD2, SON, SORD, SOX15, SP100, SPAG5, SPAG9, SPATS2, SPATS2L, SPCS2, SPEN, SPIN1, SPINT2, SPR, SPTAN1, SPTBN1, SPTBN2, SPTY2D1, SQLE, SQSTM1, SRA1, SREBF1, SRI, SRM, SRP14, SRP54, SRP68, SRP72, SRP9, SRPRA, SRPRB, SRRM1, SRRM2, SRRT, SRSF1, SRSF10, SRSF11, SRSF2, SRSF3, SRSF5, SRSF6, SRSF7, SRSF9, SSB, SSBP1, SSR1, SSR3, SSR4, SSRP1, SSU72, ST13, STAG2, STAM, STARD4, STAT1, STAT2, STAT3, STAT6, STAU1, STC1, STEEP1, STIP1, STK10, STK24, STK26, STK4, STMN1, STOM, STOML2, STRAP, STRBP, STT3A, STUB1, STX12, STX16, STXBP3, SUB1, SUCLA2, SUCLG1, SUCLG2, SUGP1, SUGT1, SUMF2, SUMO1, SUMO2, SUN1, SUN2, SUPT16H, SUPT4H1, SUPT5H, SUPT6H, SURF4, SURF6, SWAP70, SYAP1, SYF2, SYMPK, SYNCRIP, SYNE2, SYPL1, TACC3, TACSTD2, TAF15, TAF9, TAGLN2, TALDO1, TAOK3, TAPBP, TARDBP, TAX1BP1, TAX1BP3, TBCA, TBL1XR1, TBL2, TCEA1, TCEAL4, TCERG1, TCOF1, TCP1, TECR, TERF2IP, TES, TFAM, TFAP4, TFG, TFRC, TGFBI, TGIF1, TGM2, THOC2, THOC3, THOC6, THOC7, THRAP3, THYN1, TIA1, TIAL1, TIMCC, TIMM13, TIMM17A, TIMM44, TIMM50, TIMM8A, TIMM8B, TIMM9, TIMP1, TINAGL1, TIPARP, TJP1, TJP2, TK1, TKT, TLN1, TM9SF2, TM9SF3, TMBIM6, TMCO1, TMED10, TMED9, TMEM106B, TMEM167A, TMEM209, TMEM33, TMEM59, TMOD3, TMPO, TMSB4X, TMX1, TMX2, TNFRSF10B, TNIP1, TNPO1, TNPO2, TNRC18, TNS4, TOB1, TOB2, TOLLIP, TOM1L2, TOMM22, TOMM34, TOMM40, TOMM5, TOMM70, TOP1, TOP2A, TOR1AIP1, TOX4, TP53, TP53BP2, TP63, TPBG, TPD52L1, TPD52L2, TPI1, TPM3, TPM4, TPP1, TPR, TPT1, TPX2, TRA2A, TRA2B, TRAFD1, TRAP1, TRAPPC3, TRIAP1, TRIM25, TRIM28, TRIM29, TRIP10, TRIP11, TRIP12, TRIP13, TRIP6, TRIR, TRMT1, TRMT10C, TRMT112, TSC22D2, TSFM, TSG101, TSLIG3A, TSLIG3B, TSPYL1, TTC1, TTI1, TTLL12, TUBA1A, TUBA1B, TUBA4A, TUBB, TUBB3, TUBB4B, TUBB8, TUBG1, TUFM, TUFT1, TWF1, TXLNA, TXN, TXN2, TXNDC12, TXNDC17, TXNDC5, TXNDC9, TXNIP, TXNL1, TXNRD1, TYMP, U2AF2, U2SURP, UAP1, UBA1, UBA3, UBA6, UBAP2, UBAP2L, UBE2A, UBE2C, UBE2D3, UBE2I, UBE2K, UBE2L3, UBE2M, UBE2N, UBE2R2, UBE2S, UBE2T, UBL5, UBQLN1, UBQLN2, UBQLN4, UBR4, UBR5, UBTF, UBXN1, UBXN4, UCHL3, UCHL5, UFD1, UGCG, UGDH, UGGT1, UGP2, UHRF1, ULBP2, UNC45A, UPF1, UQCR10, UQCRB, UQCRC1, UQCRC2, UQCRFS1, UQCRH, URB1, USF1, USO1, USP14, USP15, USP19, USP5, USP7, UTP11, UTP14A, UTP18, UTP23, UTP6, VAMP3, VAMP8, VAPA, VAPB, VASP, VAT1, VBP1, VCL, VCP, VDAC1, VDAC2, VDAC3, VIM, VPS26A, VPS28, VPS35, VPS37B, VPS51, WASF2, WBP11, WBP2, WDHD1, WDR1, WDR18, WDR33, WDR77, WDR82, WLS, WRNIP1, WTAP, WWTR1, XIAP, XPO1, XPO5, XPOT, XRCC5, XRCC6, XRN2, YAP1, YBX1, YBX3, YEATS4, YLPM1, YME1L1, YPEL5, YTHDF2, YTHDF3, YWHAB, YWHAE, YWHAG, YWHAH, YWHAQ, YWHAZ, YY1, ZBTB1, ZC3H11A, ZC3H14, ZC3H15, ZC3H4, ZC3HAV1, ZFAND5, ZFP36L1, ZFR, ZGPAT, ZMIZ2, ZMPSTE24, ZNF207, ZNF217, ZNF281, ZNF326, ZNF384, ZNF385A, ZNF595, ZNF622, ZNF638, ZNFX1, ZPR1, ZRANB2, ZWINT, ZYX
